Paper: PMC270693
Gene lists read by software from the paper's tables and supplementary files (Rummagene). Names were converted to human gene symbols, whatever the organism studied; row order is not kept.

Column: cc1853.nxml--Receptor
Caption: [71,72]. Although chemokine receptors share similar structures, they differ in their ligand specificity (Table **3**)  Neutrophil chemoattractant receptors and their ligandsCXCR1 (IL-8 receptor A)CXCR2 (IL-8 receptor B)CXCR3CXCR4CCR1CCR2A, CCR2BCCR3CCR4CCR5CCR6CCR7CCR8C5aRFMLPr
Genes (5): ICAM3, SELP, SELL, PECAM1, SELE

Column: cc1853.nxml--Receptors
Genes (9): CXCR4, CCR7, CCR6, CCR1, CCR3, CCR5, CXCR3, CCR4, CCR8
